Gene lists read by software from the paper's tables and supplementary files (Rummagene). Names were converted to human gene symbols, whatever the organism studied; row order is not kept.

Genes (107): ABLIM3, ADAT3, AK8, ALPG, AQP4, BLVRB, C19orf18, C8B, CCDC181, CDKN2C, CEMIP, CER1, CFAP45, CLMP, CNTNAP4, CNTNAP5, COL4A2, CPNE4, CRP, CTSV, DDX25, DRC9, EBP, EGFLAM, EPHX1, EZH2, FAM151B, FOXG1, GALNT12, GDF6, GDNF, GLT8D2, GPR83, GRIA3, GRIK4, GRM4, GYS2, H2AC20, H2BW2, HOXA4, HOXC8, HTRA1, IFFO2, IGFBP1, IGFL2, IGSF5, ITIH2, JADE2, KRTAP3-2, LARGE2, LOXL2, LRFN2, LTB4R2, LTBP1, LYG2, LYPD1, MAGEB1, MAGEB17, METTL27, MMP10, MRGPRX4, MSMO1, MUCL3, NBPF14, NHS, NPTX2, NR1I2, NRTN, NTN1, NXPH1, PAX8, PCDHA6, PCDHAC1, PCDHAC2, PCDHGA8, PCLAF, PDE10A, PEX6, PFKFB1, PGGHG, PLAAT2, PLK2, PON1, PSG7, RDH13, RNF17, RXFP1, SCRIB, SERPINA12, SERPINB10, SIMC1, SLC25A23, SLC38A5, SLC7A14, SPATA4, SPIN3, ST20-MTHFS, STAC, SULT1A1, TCF7L1, TMEM217, TPGS1, TXNDC16, UBE2NL, VAX2, XTBD1, ZNF793
Column: 12957_2021_2129_MOESM2_ESM.xlsx-Sheet1-TableS1_Analysis_results_of_differentially_expressed_genes
Caption: Subsequently, survival analysis of the clusters was performed. As shown in Fig. **1**  Additional file 2: Table S1. Analysis results of differentially expressed genes

Paper: PMC7816501
